Paper: PMC5323133
Source: Rummagene, which extracts columns of genes from supplementary tables. Genes are given as human symbols even where the study used another organism, and not in the table's order.

Column: oncotarget-07-65001-s003.xlsx-Supplementary_Table_5-Supplementary_Table_5_Drp1_correlated_genes_in_GSE36376
Caption: cycle progression in all three datasets (Figure 1B, 1C, Figure S1C, S1D and Tables S4–**S6**)
Genes (2305): A1CF AAAS AACS AADAT ABCA6 ABCA9 ABCB10 ABCB11 ABCB4 ABCC3 ABCE1 ABCF2 ABCF3 ABCG5 ABHD14A ABHD14B ABHD3 ABHD5 ABITRAM ACACB ACADSB ACAP2 ACBD3 ACCS ACOT6 ACOT8 ACOT9 ACOX3 ACP1 ACSL3 ACSM2A ACSM5 ACTG1 ACTL6A ACTR2 ACTR3 ACTR6 ACTRT1 ACVR2A ACYP1 ADAM10 ADAMTS5 ADAMTS8 ADD3 ADH1B ADHFE1 ADNP ADPRH ADRA1B ADRB2 ADSS2 AFG2B AFM AFTPH AGAP3 AGXT AHR AHSA1 AHSP AK3 AKAP1 AKNAD1 AKR1C2 AKR1D1 AKR7A3 AKR7L AKT1S1 ALDH1L1 ALDH4A1 ALDH5A1 ALDOA ALDOB ALG1 ALG10B ALPL ALYREF AMD1 AMY1A AMY1C ANAPC5 ANAPC7 ANKLE2 ANKMY2 ANKRD13D ANKRD20A1 ANKRD24 ANKRD36B ANKRD49 ANKS3 ANKS6 ANLN ANTKMT ANXA2R ANXA4 ANXA9 AP2A2 AP3B1 AP3M1 AP4M1 APBB3 APEX1 APIP APOA1 APOA5 APOB APOC1 APOC2 APOC4 APOF AQP9 ARAP2 ARF3 ARFGAP3 ARFGEF1 ARFGEF2 ARFGEF3 ARHGAP12 ARHGAP18 ARHGEF12 ARID2 ARIH1 ARL1 ARL13B ARL4A ARL4C ARMCX4 ARMCX5 ARMCX6 ARPC3 ARRDC5 ARSF ARSK ASAP2 ASCC2 ASTE1 ATAD1 ATAD2 ATF2 ATG2A ATG4B ATG9A ATOH8 ATP13A3 ATP1A1 ATP1B3 ATP2C1 ATP5F1B ATP5F1C ATP5MC2 ATP5MC3 ATP5PB ATP5PO ATP6AP2 ATP6V0A1 ATP6V1A ATP7A ATXN3 AURKA AURKB AUTS2 AVEN AVL9 AZGP1 AZIN1 B3GALNT1 B4GALNT4 B4GALT4 B4GALT5 B9D1 BAIAP2 BAK1 BANF1 BAP1 BAZ2B BBS10 BBS4 BCAS2 BCAT1 BCL10 BCL2L12 BCL7A BCLAF1 BCOR BEND4 BET1 BEX2 BEX3 BEX4 BLCAP BLM BLNK BMP1 BMX BNIP1 BNIP3L BOK BOLA3 BRAF BRCC3 BRD2 BRD7 BRIX1 BRK1 BRME1 BROX BSDC1 BTBD1 BTBD10 BTBD3 BTF3 BTF3L4 BTG3 BTN2A1 BTRC BUB1 BZW2 C10orf88 C11orf24 C11orf68 C12orf43 C12orf76 C1QBP C1orf115 C1orf50 C20orf141 C3orf22 C4orf46 C5orf22 C6 C6orf120 C8A C9orf40 C9orf85 CA9 CAB39 CACYBP CADM1 CALM2 CALN1 CALU CAMK2G CAND1 CAPG CAPN11 CAPN15 CAPRIN1 CARD19 CARMIL1 CASP2 CASP6 CASP7 CBL CBX1 CBX5 CBX7 CCDC112 CCDC126 CCDC185 CCDC22 CCDC28A CCDC59 CCDC66 CCDC7 CCDC85B CCDC91 CCL16 CCNB2 CCND1 CCNE1 CCNE2 CCNG2 CCNT2 CCNYL1 CCR8 CCSER2 CCT2 CCT3 CCT6A CCT7 CCT8 CCZ1B CD14 CD200R1 CD24 CD2AP CD46 CD58 CD79B CD99L2 CDC123 CDC25A CDC25C CDC42 CDC42SE1 CDC42SE2 CDC45 CDC5L CDC7 CDCA2 CDCA3 CDCA4 CDCA7L CDIN1 CDK10 CDK12 CDK2 CDK4 CDK5RAP1 CDK8 CDKAL1 CDKN1A CDKN3 CDRT4 CDV3 CDYL2 CEACAM21 CEBPB CENPA CENPK CENPL CENPN CENPP CENPQ CENPU CENPW CEP112 CEP135 CEP55 CEP68 CEP78 CEP83 CERS5 CERT1 CES2 CFAP251 CFAP36 CFC1 CFHR4 CFLAR CGB2 CHAF1A CHAF1B CHCHD1 CHCHD6 CHD5 CHD9 CHDH CHEK1 CHEK2 CHLSN CHMP1B CHMP2B CHMP4C CHMP5 CHRAC1 CHRNA2 CHST7 CIAO3 CIAPIN1 CIBAR1 CIMAP1B CINP CIRSR CISD1 CISH CKAP2 CKAP5 CKLF CKS1B CKS2 CLASP2 CLDN5 CLEC2D CLEC3B CLGN CLIC1 CLK4 CLOCK CLTA CLTC CLYBL CMAS CMSS1 CMTR1 CNBP CNIH4 CNNM3 CNOT10 CNOT2 CNOT6 CNOT7 CNOT8 CNOT9 CNPY2 CNST COA6 COG4 COG5 COG7 COL18A1 COL4A5 COL8A2 COLEC12 COMMD10 COMMD2 COMMD3 COMMD8 COPA COPB1 COPB2 COPS2 COPS3 COPS5 COPS8 COPZ1 CORO1C COX11 COX6B1 CPAMD8 CPE CPEB3 CPLX2 CPN2 CPNE7 CPSF3 CPSF6 CR1 CR2 CREB3L3 CREB3L4 CREBZF CRLF3 CRNKL1 CRY1 CRY2 CRYAA CS CSAD CSE1L CSNK1A1 CSNK2A1 CSRNP1 CSRNP2 CSTB CSTF2T CSTF3 CTIF CTNNAL1 CTNND1 CTNND2 CTPS2 CTR9 CTSV CTTNBP2NL CUL2 CUL4B CUX2 CWC27 CWF19L2 CYFIP1 CYGB CYP11A1 CYP20A1 CYP27A1 CYP2A13 CYP2A6 CYP2A7 CYP2C8 CYP2D7 CYP2R1 CYP4A11 CYP4F11 CYP4V2 CYP8B1 CYRIB CYSRT1 CYTH2 CZIB D2HGDH DAD1 DAGLB DAZAP2 DBNDD1 DBT DCAF1 DCAF11 DCAF16 DCAF5 DCAF7 DCAF8 DCAKD DCLK1 DCLRE1B DCTN6 DCUN1D3 DCUN1D5 DCXR DDIAS DDX1 DDX21 DDX39A DDX3X DDX46 DDX47 DDX5 DDX50 DDX52 DDX54 DECR2 DEGS1 DEK DENND1A DENND5B DENND6B DESI2 DGCR2 DGCR6 DGCR6L DGCR8 DGLUCY DHCR24 DHFR2 DHRS1 DHRS12 DHX15 DHX29 DHX36 DHX38 DIAPH1 DIS3L DIS3L2 DLD DLG5 DLGAP5 DMAP1 DNAAF2 DNAJA1 DNAJB6 DNAJC11 DNAJC14 DNAJC16 DNAJC17 DNAJC5 DNAJC9 DND1 DNMT1 DOCK7 DOCK8 DONSON DOP1A DPCD DPH3 DPM1 DPP3 DR1 DRAM2 DRC9 DRG1 DSCC1 DSG2 DTL DTNBP1 DUSP11 DUSP12 DUSP18 DUSP3 DUX3 DVL2 DVL3 DXO DYM DYNC1I2 DYNC2H1 DYNC2I1 DYNC2I2 DYNLL1 DYNLRB1 DYNLT2B DYRK1A DYRK4 E2F1 EBF2 ECD ECHDC2 ECHS1 ECPAS ECT2 EDN2 EDRF1 EEA1 EED EEF1E1 EEF1G EFCAB6 EFCC1 EFNA4 EGFLAM EGLN1 EID2 EIF1AX EIF1B EIF2AK3 EIF2S2 EIF3M EIF4A3 EIF4EBP3 EIF4ENIF1 EIF4G2 EIF5AL1 ELMOD3 ELOA ELP4 ELP5 EMC2 EMC6 EMILIN2 EML3 ENKD1 ENOPH1 ENOX2 ENPP2 ENSA ENTPD4 ENTPD5 ENTPD7 EOLA2 EP300 EPC1 EPHX1 EPOR EPRS1 EPS15L1 EPS8L2 ERBIN ERCC2 ERCC3 ERCC5 ERG ERGIC2 ERI1 ERI2 ERVW-1 ESCO1 ESPL1 ESR1 ESRRG ETNK1 EVI5 EXO1 EXOC1 EXOC3 EXOSC1 EXOSC3 EXOSC9 EZH2 F12 F13A1 F7 F9 FAAH FABP3 FABP5 FADD FAIM FAM107B FAM110A FAM114A1 FAM120AOS FAM135A FAM13A FAM184A FAM209A FAM234B FAM76B FAM78A FANCD2 FANCF FANCG FANCI FASTKD1 FBXL14 FBXO22 FBXO28 FBXO30 FBXW2 FBXW5 FBXW9 FCAMR FCF1 FEM1B FEN1 FERRY3 FETUB FGD6 FGF23 FGF9 FIGNL1 FIRRM FITM1 FKBP1A FKBP3 FMO2 FNDC4 FNDC5 FNTA FOCAD FOXA2 FOXJ2 FOXL2 FOXO4 FRMD4A FSAF1 FSTL4 FTCD FTO FTSJ1 FUBP1 FUCA2 FUNDC1 FUOM FUT4 FUT8 FYB1 FZD6 G2E3 G3BP1 GABARAPL2 GABPB1 GADD45GIP1 GAL3ST1 GALNT4 GAMT GART GATAD2B GATC GBF1 GCA GCDH GCNT2 GDAP2 GDPD4 GEMIN5 GET1 GFOD2 GGCT GGPS1 GIMAP8 GINM1 GINS3 GINS4 GJB1 GLB1 GLRX3 GLYAT GLYATL1 GLYCTK GMCL1 GMEB1 GMNN GMPS GNA13 GNA14 GNAI3 GNAQ GNB1L GNG5 GNL1 GNPAT GNPTG GOLGA1 GOLGA4 GOLPH3 GOLT1B GOPC GOSR2 GP6 GPBP1 GPC3 GPD1 GPHRA GPHRB GPR146 GPR160 GPRASP1 GPS2 GPSM2 GPT GPT2 GPX7 GRAP GRIN2A GRIN3A GSE1 GSK3B GSTZ1 GTF2A2 GTF2E1 GTF3C3 GTF3C5 GTF3C6 GTPBP4 GTPBP8 GTSE1 GYG1 GZF1 H1-1 H2AZ1 H2AZ2 H2BC17 H3-3A H6PD HAAO HADHA HARBI1 HAT1 HAUS8 HCFC1R1 HDAC2 HDAC6 HEATR1 HECTD2 HEXA HEY2 HIF1A HIKESHI HILPDA HINFP HIPK2 HIRIP3 HK2 HLTF HM13 HMG20A HMG20B HMGCLL1 HMGN1 HMGN4 HMGXB4 HMMR HNF4G HNRNPA0 HNRNPA1 HNRNPA2B1 HNRNPA3 HNRNPC HNRNPD HNRNPF HNRNPH1 HNRNPH3 HNRNPK HNRNPL HNRNPLL HNRNPM HNRNPR HOMER1 HPD HPF1 HPN HPS3 HPSE2 HSDL1 HSF2 HSF2BP HSP90AA1 HSPA14 HSPA2 HSPA4 HSPA4L HSPA8 HSPD1 HSPE1 HSPH1 HTRA2 HYAL1 HYDIN IARS1 IARS2 ICAM3 IDE IDO2 IER2 IER3IP1 IFNA21 IFNAR1 IFRD1 IFT20 IFT52 IFT57 IFT81 IGFBP4 IGSF9B IKZF5 IL17RC IL32 IL33R IL37 IL9R ILF2 ILF3 ILRUN IMMT INCENP ING3 INO80B INS INTS1 INTS2 IP6K2 IPO5 IPO7 IPO9 IQCB1 IQGAP2 IRAK4 IREB2 IRF2BP2 IRX1 ISCA1 ISY1 ITCH ITGA10 ITGA2 ITGA4 ITGB1BP1 ITGB3BP ITIH1 ITIH3 ITIH4 ITIH6 ITM2C IVD IWS1 JAK2 JARID2 JMJD8 JMY JPT1 KAT2B KAT8 KATNA1 KBTBD7 KCMF1 KCNA10 KCNA5 KCNC2 KCNIP4 KCNK7 KCNQ1 KCTD18 KCTD3 KDELR2 KDM2A KDM3A KDM8 KHDRBS1 KIF11 KIF14 KIF1B KIF20A KIF2A KIF4A KIF5B KIFBP KIR2DL1 KLF4 KLHDC4 KLHL14 KLHL23 KLHL27 KLHL36 KLHL8 KLKB1 KMT2A KPNA2 KPNA3 KPNB1 KRAS KRR1 KRT18 KRT26 KRT76 KRTAP11-1 KYAT3 L2HGDH LAMB1 LAMP1 LAPTM4B LCMT1 LCN12 LCOR LDB3 LDHA LDHB LDHD LEO1 LEPROTL1 LGALSL LHPP LIMA1 LIME1 LIMK2 LIMS1 LIN52 LLPH LOC730098 LONP2 LONRF1 LRIG3 LRP11 LRRC1 LRRC3 LRRC40 LRRC43 LRRC45 LRRC57 LRRTM1 LSAMP LSM14B LSM8 LTB4R LTBP4 LTF LTN1 LTV1 LUC7L2 LYPLA1 LYRM1 LYRM2 LYSET LYSMD1 LZTFL1 MACROH2A1 MAD2L1 MAEA MAGEB6 MAGED1 MAGED2 MAGEF1 MAGEL2 MAGOH MAGOHB MAGT1 MAK16 MAL2 MANSC1 MAP2K3 MAP2K4 MAP3K19 MAP3K7 MAP4K4 MAPK1 MAPK13 MAPK6 MAPK9 MAPKAPK5 MAPRE1 MARCKS MARCKSL1 MASP2 MAST3 MASTL MAT1A MATK MATR3 MAU2 MAZ MB21D2 MBD1 MBD3L2 MBNL1 MCAT MCM10 MCM2 MCM3 MCM4 MCM7 MCMBP MCPH1 MCRS1 MCTS1 MDC1 MDH1 ME2 MED1 MED11 MED13L MED17 MED27 MED30 MED7 MELK MEMO1 MEPCE MEST METTL23 METTL25 METTL3 METTL4 METTL5 METTL6 METTL9 MFAP1 MFF MFN2 MGAM MGAT1 MGME1 MID1IP1 MIMS1 MIPOL1 MISP MITD1 MLLT6 MLST8 MLXIPL MMAA MMAB MMADHC MMD MNAT1 MOB1A MOB3A MOB4 MOCS1 MOGAT3 MON1B MORF4L1 MORF4L2 MOSPD3 MPZL1 MRC2 MRFAP1 MRPL13 MRPL18 MRPL28 MRPL3 MRPL30 MRPL4 MRPL42 MRPL45 MRPL47 MRPL48 MRPL50 MRPL51 MRPL9 MRPS21 MRPS23 MRPS28 MRPS30 MRPS35 MRS2 MSANTD3 MSANTD4 MSGN1 MSH6 MSI2 MSL1 MST1 MTBP MTFR1 MTHFD1L MTHFSD MTMR10 MTMR14 MTPN MTRES1 MTREX MTTP MTURN MTUS1 MTX2 MUC4 MUL1 MVD MXD1 MYADM MYBBP1A MYL1 MYLIP MYO18A MYO19 MYO6 MYO9B MYOM2 MYOZ2 MYPN MZT1 N4BP1 NAA15 NAA16 NAA35 NAA50 NAB2 NACA NACC2 NADK NAE1 NAGLU NANS NAP1L1 NAPA NAPRT NBN NBPF12 NBPF20 NCAPD3 NCAPG NCBP2 NCBP3 NCKAP1 NDC80 NDRG2 NDUFA12 NDUFS4 NDUFS7 NEDD9 NEK10 NEK2 NEK6 NELFE NETO2 NFE2L1 NFIB NFIC NFKBIA NFKBID NFS1 NFXL1 NGDN NGLY1 NICN1 NIF3L1 NIFK NIPA2 NKAP NLK NME1-NME2 NME7 NMT1 NOL4 NOL7 NOL8 NOLC1 NOMO3 NOP10 NOP58 NOS2 NOSIP NOSTRIN NOX1 NOXO1 NPAT NPC1 NPEPPS NPHP3 NR1H3 NR1I3 NR2C1 NR2C2 NRAP NRBF2 NRDE2 NRP1 NSF NSMAF NSRP1 NSUN3 NSUN5 NTAQ1 NTHL1 NTN4 NTSR2 NUB1 NUBPL NUDCD1 NUDCD3 NUDT15 NUDT21 NUF2 NUP133 NUP153 NUP155 NUP160 NUP205 NUP210 NUP37 NUP50 NUP54 NUP62 NUP85 NUP98 NUSAP1 NUTM2A NXF2B NXF3 NXT1 NYAP2 OAF OGDH OGDHL OGFRL1 OIP5 OPA1 OPLAH OR10H4 OR10X1 OR13C9 OR1D4 OR2T2 OR2T6 OR4L1 OR52I1 OR5AS1 OR5D18 OR5K4 OR5T2 ORAI1 ORC3 ORMDL1 ORMDL3 OSBP2 OSBPL11 OSGEPL1 OSGIN1 OSGIN2 OSMR OSTC OSTM1 OTOGL OTUD6B OTX1 OXER1 PABIR2 PACC1 PAFAH1B2 PANK2 PANK3 PAPSS1 PAQR3 PARD3 PARP10 PARP11 PARP2 PARPBP PATE3 PATZ1 PBDC1 PBK PBRM1 PC PCBP1 PCDH11X PCDHGC3 PCGF6 PCIF1 PCNA PCNP PCNX1 PCSK7 PCYT2 PDCD10 PDCD2 PDCD2L PDCD5 PDCD6 PDCL PDCL3 PDE6D PDHX PDSS1 PEDS1-UBE2V1 PELI1 PER3 PEX11G PFAS PFDN4 PFKFB1 PFN1 PGAM4 PGAP4 PGBD1 PGK1 PGM3 PHC1 PHC3 PHF10 PHF19 PHLDB2 PHLPP2 PHPT1 PHYHIPL PI4K2A PIAS3 PICALM PIEZO1 PIGC PIGF PIGH PIGV PIK3C2A PIK3CB PIK3IP1 PIK3R4 PIK3R5 PIMREG PIP4K2C PIP4P2 PJA1 PKM PKP2 PLAGL2 PLAUR PLCL2 PLEC PLEKHA3 PLEKHF1 PLEKHF2 PLIN3 PLIN4 PLOD2 PLPP4 PLVAP PLXNB2 PM20D2 PMM2 PMPCA PMS1 PNMA1 PNN PNO1 PNPLA3 PNPLA7 POC1B POFUT4 POGLUT2 POGLUT3 POLA1 POLD1 POLD3 POLR1F POLR2B POLR2D POLR2H POLR2J2 POLR2J3 POLR2K POLR3D POMGNT1 PON1 PON2 PON3 POP1 POP4 POR POTEH POTEM PPA1 PPHLN1 PPIA PPIAL4A PPIC PPIF PPIL1 PPL PPM1D PPP1CC PPP1R10 PPP1R12A PPP1R12C PPP2CB PPP2R3C PPP2R5D PPT1 PPWD1 PQBP1 PRAF2 PRAP1 PRB1 PRC1 PRDM10 PRDX2 PREP PRIM1 PRIM2 PRKAG1 PRMT1 PRMT3 PRMT7 PROC PRODH2 PROKR2 PROSER1 PRPF18 PRPF4 PRPF40A PRPF6 PRPH2 PRPS2 PRPSAP2 PRR11 PRR32 PRRC1 PRRC2B PRRC2C PSENEN PSIP1 PSMA1 PSMA3 PSMA4 PSMA6 PSMC3 PSMC4 PSMD10 PSMD13 PSMD14 PSMD6 PSME3 PSMG1 PSMG2 PSPC1 PSPH PSRC1 PTBP3 PTCD2 PTGER3 PTGES3 PTGFRN PTGR2 PTK2B PTMA PTPMT1 PTPN12 PTPN2 PTPN20 PTPN4 PTTG1 PUDP PUS7L PWP1 PXYLP1 PYCR2 QRFPR QRICH1 QRSL1 QTRT2 R3HCC1 R3HCC1L R3HDM2 RAB11B RAB11FIP3 RAB17 RAB28 RAB2A RAB40C RAB4A RAB5A RAB6A RABGGTA RABIF RACGAP1 RAD51AP1 RAD51C RAD54B RAD54L RADX RAE1 RAMP1 RAMP2 RAMP3 RAN RANBP1 RANBP10 RAP1B RAP2A RAPGEF6 RARRES2 RBBP5 RBBP7 RBBP8 RBIS RBKS RBL1 RBM12 RBM18 RBM27 RBM34 RBM4 RBM7 RBMX RBP5 RBP7 RBPJ RBX1 RC3H2 RCE1 RCN2 RDH16 RDH5 REC8 REEP6 REL RELB RELCH RET RETREG2 RETREG3 REV1 REV3L RFC2 RFC3 RFC4 RFC5 RFK RGMA RGPD8 RGR RGS17 RGS3 RHBDL3 RHEB RHOA RHOD RHOT1 RHOT2 RIF1 RIN2 RING1 RIPK1 RIT1 RNASEH2A RNASEK RNF144A RNF145 RNF185 RNF20 RNF214 RNF41 RNFT1 RNFT2 ROCK1 ROM1 RORC RP2 RPA1 RPAP3 RPE RPGR RPL17 RPL19 RPL23A RPL24 RPL26 RPL29 RPL35A RPL36 RPL36A RPL37A RPL38 RPL39 RPL39L RPL41 RPL6 RPL7 RPL7A RPL8 RPL9 RPLP0 RPRD1B RPS12 RPS13 RPS21 RPS24 RPS26 RPS27 RPS27A RPS3A RPS5 RPS6 RPS6KC1 RPS7 RPUSD2 RRAGB RRAS2 RRM2 RRM2B RRP15 RRP1B RSF1 RSPH10B RSPH3 RSRC1 RTCA RTL8B RTP3 RTRAF RUNDC1 RUNDC3B RUSF1 RUVBL1 RYK S100A14 SAA4 SAAL1 SACK1D SACK1F SAE1 SAMD10 SAMD11 SAMD4A SAP130 SAP30 SART3 SBNO1 SCAF11 SCAMP2 SCML2 SCNM1 SCNN1D SCOC SCYL2 SDC1 SDC4 SDCCAG8 SDE2 SEC11C SEC14L2 SEC23B SEC23IP SEC61A2 SEC61B SEC61G SEH1L SELENOO SEMA6D SENP7 SERF1B SERPINB1 SERPING1 SERPINI1 SET SETBP1 SETD1A SETD6 SF3A1 SF3B1 SF3B6 SFMBT1 SFPQ SFR1 SFT2D1 SFXN5 SGO1 SH2D5 SH3BGRL2 SH3BP5 SHB SHBG SHF SHFL SHPRH SIL1 SINHCAF SIPA1 SIRT2 SIRT4 SKA1 SKA2 SKA3 SKIC3 SKP2 SLBP SLC10A1 SLC17A4 SLC22A1 SLC22A12 SLC22A2 SLC22A5 SLC24A1 SLC25A10 SLC25A18 SLC25A26 SLC25A3 SLC25A47 SLC25A5 SLC27A5 SLC35A4 SLC35F1 SLC35G2 SLC36A1 SLC37A1 SLC38A1 SLC38A3 SLC39A10 SLC39A6 SLC41A1 SLC44A3 SLC4A1AP SLC5A9 SLC66A2 SLC71A2 SLC9A3 SLC9D1 SLF1 SLIRP SLITRK5 SMAP1 SMARCA1 SMARCAD1 SMARCB1 SMARCC1 SMC2 SMC3 SMC4 SMG8 SMG9 SMIM11 SMIM14 SMIM8 SMNDC1 SMPD2 SMS SMYD3 SMYD4 SNAP23 SNAPC5 SNAPIN SNRNP27 SNRNP48 SNRPA1 SNRPB SNRPB2 SNRPF SNRPG SNU13 SNW1 SNX12 SNX13 SNX15 SNX24 SNX30 SNX5 SNX7 SOAT1 SOCS4 SOHLH2 SORL1 SOS1 SP1 SP2 SP4 SPAST SPATA2 SPATA20 SPATA6 SPATS2 SPDL1 SPEG SPEM1 SPG7 SPIN1 SPIN4 SPO11 SPOPL SPRING1 SPRTN SPSB3 SPTBN2 SPTLC1 SRD5A1 SRSF10 SRSF11 SRSF12 SRSF2 SRSF3 SRSF9 SSBP1 SSR1 SSR2 SSR3 ST3GAL3 ST6GALNAC6 ST8SIA3 STAG1 STAG2 STAM STAMBP STAMBPL1 STARD10 STARD3NL STARD5 STARD7 STBD1 STEAP3 STEEP1 STIL STIM2 STK16 STK26 STK38L STKLD1 STMN1 STRAP STRBP STT3A STT3B STX6 STX7 STX8 STXBP3 STXBP5 SUCLA2 SULT1A1 SUMO2 SUN2 SUOX SUPT3H SUSD1 SYNCRIP SYNE1 SYNJ2 SYNJ2BP SYNRG SYTL4 TACC3 TACR3 TADA2A TAF13 TAF1B TAF1D TAF2 TAF5 TAF5L TAF7 TAF9 TAMM41 TAOK2 TARBP1 TARS1 TARS2 TAS1R2 TASOR TASP1 TATDN1 TAX1BP3 TBC1D19 TBC1D22A TBC1D31 TBCE TBL1X TBL1XR1 TBL2 TBL3 TBX21 TCEAL8 TCEAL9 TCERG1 TCF12 TCF25 TCF3 TCP1 TCTA TCTN3 TDRD7 TEKT2 TENT4B TEX10 TEX261 TFCP2 TFDP1 TFG TFR2 TGS1 THAP1 THAP4 THOC1 THOC3 THOC7 THRSP THUMPD2 THUMPD3 TIA1 TIAL1 TIGAR TIGD7 TIMM23 TIMM29 TIPIN TIPRL TJP2 TK2 TLCD5 TLE3 TM6SF2 TMBIM6 TMED2 TMED7 TMEM11 TMEM120A TMEM131L TMEM132A TMEM147 TMEM14B TMEM161A TMEM164 TMEM165 TMEM167A TMEM168 TMEM170A TMEM176A TMEM183A TMEM219 TMEM237 TMEM258 TMEM263 TMEM39A TMEM63B TMEM82 TMEM87B TMF1 TMIGD2 TMPO TMPRSS6 TMT1B TMTC3 TMTC4 TMUB1 TMX3 TNFRSF14 TNFRSF4 TNIP1 TNPO3 TOB1 TOE1 TOLLIP TOMM20 TOMM5 TOP2A TOP2B TOX3 TOX4 TP53BP1 TPGS2 TPM4 TPMT TPP2 TPRA1 TPRG1L TPRKB TPTE TPX2 TRABD TRAFD1 TRAPPC11 TRAPPC3 TRIM24 TRIM32 TRIM37 TRIM38 TRIM48 TRIM66 TRIO TRIP12 TRMT10C TRMT11 TRMT112 TRMT13 TRMT6 TRNT1 TRPC1 TSC2 TSC22D4 TSEN15 TSG101 TSHR TSKU TSNAX TSPAN3 TSPAN33 TSPAN6 TSSK2 TST TTC13 TTC27 TTC33 TTC38 TTC39C TTC8 TTF2 TTLL3 TTR TUBA1A TUBA1B TUBA1C TUBB TUBB6 TUBD1 TUBG1 TUFT1 TUT7 TWF1 TXLNB TXNDC11 TXNDC17 TXNDC2 TXNDC9 TXNL1 TXNL4A TXNRD2 TYMS U2AF1 U2AF2 U2SURP UBA2 UBA5 UBA7 UBAP2 UBE2C UBE2E1 UBE2N UBE2R2 UBE2T UBE3B UBFD1 UBIAD1 UBL5 UBLCP1 UBQLN1 UBR1 UBXN8 UCK2 UEVLD UFD1 UGT2B10 UGT2B7 UHRF1 UHRF2 ULK3 UNC13C UNG UPB1 UPK3B UPRT UQCRB UQCRFS1 UQCRH UQCRHL URB1 URB2 URGCP USP1 USP14 USP16 USP24 USP33 USP48 USP7 USPL1 UTP18 UTP6 UTRN UVRAG UVSSA VAMP4 VARS2 VAV2 VBP1 VCPKMT VDAC1 VDAC3 VMA12 VOPP1 VPS26A VPS29 VPS33A VPS33B VPS35 VPS37B VPS37D VPS50 VPS54 VPS72 VPS8 VRK1 VRK2 VTA1 VWF WAC WAPL WASHC2A WASHC4 WASHC5 WDR1 WDR12 WDR53 WDR87 WDSUB1 WFDC10B WIPF1 WIPI1 WRNIP1 WTAP WWTR1 XAF1 XPO1 XPO7 XRCC5 XRCC6 XRRA1 YAP1 YARS2 YBX1 YDJC YEATS2 YEATS4 YIPF5 YME1L1 YOD1 YPEL3 YTHDC2 YWHAB YWHAQ YWHAZ ZBED4 ZBED5 ZBTB16 ZBTB20 ZBTB35 ZBTB39 ZBTB41 ZBTB42 ZC2HC1A ZC3H14 ZC3H15 ZC3H18 ZC3H8 ZCCHC24 ZCCHC3 ZCCHC9 ZCWPW1 ZDHHC11 ZDHHC13 ZDHHC19 ZDHHC23 ZDHHC8 ZFAND1 ZFC3H1 ZFP37 ZFR ZG16 ZGPAT ZMYM5 ZNF12 ZNF143 ZNF181 ZNF200 ZNF205 ZNF207 ZNF217 ZNF226 ZNF230 ZNF232 ZNF24 ZNF250 ZNF256 ZNF30 ZNF350 ZNF404 ZNF410 ZNF416 ZNF45 ZNF484 ZNF512 ZNF514 ZNF516 ZNF543 ZNF577 ZNF585A ZNF606 ZNF614 ZNF652 ZNF654 ZNF664 ZNF76 ZNF77 ZNF776 ZNF784 ZNF80 ZNF805 ZNF816 ZNF83 ZNF84 ZNG1A ZNHIT1 ZNHIT3 ZNHIT6 ZPR1 ZRSR2 ZSCAN16 ZSCAN18 ZSCAN5A ZSCAN9 ZWILCH ZWINT ZXDB ZYG11B
